Source: Rummagene, which extracts columns of genes from supplementary tables. Genes are given as human symbols even where the study used another organism, and not in the table's order.

Genes (47): IL1B, MIS18BP1, EIF1, SEMA3F, SPRY4, AQP3, DUSP6, ENC1, EPHA2, UNC93B1, SCARB2, GDF15, MGMT, AP1S1, HES1, LRRFIP1, SLC35D2, PSMD13, TXNRD1, MMP14, PTPA, BUB1, PHLDA1, ING2, NDUFB6, PRDX2, SLC39A7, HSDL2, LSM4, DLC1, MDFI, BAX, DYNC1LI1, SDHAF1, SH2D3A, IL6, NSUN3, GNS, CDV3, GPR161, IER3, BCL10, NUBP2, PHTF1, RPS6KA4, RAD23B, RANBP3
Column: emmm0007-0299-sd11.docx-0-Gene_symbol
Caption: undergo proliferation and migrating, EGF-stimulated cells. Re-analysis of the data listed 96 EGF-specific genes (**Supplementary Table S1**)

Genes (40): MICAL2, PTAFR, CABIN1, SLC35G2, BDKRB1, ARL4C, MAPK1, RAB22A, SH2D2A, VEGFC, ODC1, DUSP4, NAV3, TIMM10, RHOF, RFC1, SCG5, STC1, VEGFA, FOXD1, LYPD3, STK17A, TRIB3, POPDC3, EGLN1, TNFRSF12A, GFPT1, GIT2, SZRD1, GPR153, PLEK2, PTHLH, PLAU, INSIG1, ITSN1, HPCAL1, GRB10, SLC7A11, CHST11, SMTN
Column: emmm0007-0299-sd11.docx-1-Gene_symbol
Caption: undergo proliferation and migrating, EGF-stimulated cells. Re-analysis of the data listed 96 EGF-specific genes (**Supplementary Table S1**)

Paper: PMC4364947
